Source: Rummagene, which extracts columns of genes from supplementary tables. Genes are given as human symbols even where the study used another organism, and not in the table's order.

Genes (8): ACKR2, ATP5PF, CENPX, DIO3, F3, F5, F8, UBA7
Column: Table_3.DOCX-0-ICD_0_51-0_75
Caption: Click here for additional data file

Genes (9): C3, C4A, CLIC1, ENPP3, F2, F7, F9, NDUFA2, PLEKHM1
Column: Table_3.DOCX-0-ICD_0_51-0_75_2
Caption: Click here for additional data file

Genes (9): ARHGEF15, BAG6, C5, C6, C7, F10, F11, HMX1, MSH5
Column: Table_3.DOCX-0-ICD_0_51-0_75_4
Caption: Click here for additional data file

Paper: PMC5623761
